Paper: PMC7278960
Source: Rummagene, which extracts columns of genes from supplementary tables. Genes are given as human symbols even where the study used another organism, and not in the table's order.

Column: ijms-21-03472.nxml--Ensembl_ID
Caption: pathways and interestingly, most of them were downregulated in the ICM group (Figure 2C, **Table 4**)  Shared DEGs between arrhythmia and failure of heartADRA1AATP1A1ATP2A2CACNA2D2DESF10GPD1LKCND3KCNH2KCNJ11MYBPC3MYH7NPPAPLATSCN5ATNNT2TTN
Genes (17): SCN5A, TTN, ADRA1A, KCNJ11, DES, ATP2A2, NPPA, F10, ATP1A1, MYH7, CACNA2D2, PLAT, GPD1L, KCND3, MYBPC3, TNNT2, KCNH2
